Paper: PMC3135584
Source: Rummagene, which extracts columns of genes from supplementary tables. Genes are given as human symbols even where the study used another organism, and not in the table's order.

Column: pone.0021651.s003.xls-Sheet1-Symbol
Caption: 1,140 downregulated (Table S1) and of 379 genes in LoVo (280 upregulated, 99 downregulated) (**Table S2**)  Transcripts significantly affected upon EZH2 depletion in LoVo cells. (XLS)  Click here for additional data file
Genes (301): PANX2, PARP10, NAAA, HTRA1, PRKCH, FBLN5, HLA-B, DUSP3, VMA22, GNAS, NPC2, RIMS3, LRRN2, MAPRE2, UPF3B, PINK1, RXRA, ABLIM2, SEMA4F, GUSB, PPFIA1, MTPAP, ALOX5, SPINK7, PLPP1, ZBED1, SLAIN1, KCNMB4, C6orf47, MKKS, RHOC, IRX3, CHN2, GNG7, EIF4EBP2, DDX27, GAL3ST1, UPF3A, WWC3, SGK1, PTPRF, TOM1L1, SNX5, TRIM21, MTRFR, POLR2A, ANG, PLAAT3, SGSM2, TLCD3A, MEGF8, RAB40B, NYNRIN, ACADVL, C1R, TCEAL3, PCBD1, MOV10, DBNL, ORC5, EGFR, NOP16, APH1B, ACTA2, TMCO1, SDCBP2, IQCB1, ORMDL3, LHX2, CD63, JADE2, SURF6, VIL1, SLC35D3, OAS1, MT2A, IKBKE, LRIG1, RERE, MAK16, GTPBP4, ST3GAL5, ZNF165, RPL11, SLC44A2, ZNF280D, PPA2, KCNJ4, LHPP, BMP8B, PROK2, WLS, CPVL, TSPAN9, CLDN23, TP53I3, CMIP, CMSS1, UQCC4, MLEC, LYAR, NOP56, RPS7, HMGB2, MXRA7, CYB5R3, VASH1, FOXO4, BTBD1, MUC13, IFI27L2, CDKN2C, NPTX2, TLE4, ZMYM3, BRIX1, MAGED2, LRRC32, WSCD1, MOXD1, TIMP2, B3GALT4, GARRE1, WDR73, BUD31, IFRD1, PON3, SDC1, TOB1, HFE, ZRANB2, FGFBP1, RSL1D1, MSRB2, MX1, IRS1, SLC25A37, MTIF2, RTKN, FBXO2, FZD7, FNBP1, MALL, CRYM, MYD88, REG4, RNASE4, STAT2, C1orf115, ITPKB, RIOK1, SLC25A42, FXYD6, CHD5, GRN, MVP, PARD6G, LEF1, EFNB3, FST, ATP6V0E1, RPL6, GNL3, LTV1, VPS16, ZCCHC24, ZBTB46, DDIT3, CC2D1B, COL17A1, PLAAT4, CABLES2, STRADB, PDE6D, ADCY9, MPC1, CRLF1, OLFML3, BOLA2, MFGE8, FAM222B, TIMP1, SAMD11, SLC25A22, AHNAK2, SRPX, OAS3, CCDC59, C19orf33, ICMT, CPQ, GNPDA1, GPR137B, ZNF362, MDK, BCCIP, MAMLD1, BCO1, SBSPON, IFI6, SLC27A1, UBE2E2, CHCHD4, NOLC1, ANXA5, RRAGA, ARHGEF18, TAF9, SLC27A3, SCD5, PPP1R1A, MRPS22, RPL5, MSRA, MRPS30, USH1C, HNRNPDL, C19orf12, CCDC92, HLA-F, EXOSC8, TMEM217, DHX33, RABGGTB, APLP2, MRS2, SGSM1, NGDN, H2BC5, CD99, DGKA, MAGED1, CTBP2, B3GALT6, MXD4, NEU1, UNC5A, BMF, UTP6, MEA1, IQSEC1, BTG2, PLXNA1, DAZAP2, MTCL2, LIAS, EBF4, ZBTB4, BORA, ZNFX1, DUSP22, BST2, SULF2, CYP26B1, MTMR11, BTN3A1, CHRFAM7A, ACSF2, EZH2, EBNA1BP2, CSTB, ACSS2, OLFM1, WBP1L, DKK3, DENND5A, PIK3R2, ITM2C, KCTD14, ATXN3, TPP1, SURF4, ZC3HAV1, MRPL36, H2BC12, PROC, LARGE1, SRSF10, DAG1, NEURL1B, MXD1, CRAT, RPP40, TMEM185A, TAF15, SP110, GSN, RNF149, ING3, PPIC, ZNF395, FZD1, FYCO1, UBE2Q1, TM7SF2, MICB, COXFA4L3, POLR1C, TRANK1, UTP23, GAR1

Column: pone.0021651.s004.xls-Sheet1-Symbol
Caption: concordance between the biological replicates. A detailed list of these genes is provided in **Table S3**  Transcripts significantly affected upon EZH2 depletion in both LoVo and DLD1 cells. (XLS)  Click here for additional data file
Genes (118): DHX33, SLC25A22, MAGED1, TLE4, EGFR, RPS7, REG4, ZBTB46, TRANK1, CPQ, RXRA, DAG1, NOP56, MYD88, COXFA4L3, IKBKE, UBE2E2, WDR73, FYCO1, TCEAL3, HLA-B, STAT2, MFGE8, ZNF362, ORMDL3, ZNF395, MAPRE2, C1orf115, APLP2, EXOSC8, GARRE1, UQCC4, MRPL36, ADCY9, CPVL, CABLES2, GTPBP4, PPIC, NPC2, OLFML3, ACADVL, TLCD3A, EIF4EBP2, STRADB, ANXA5, SGSM2, LIAS, ZMYM3, EZH2, PANX2, MSRB2, DUSP3, MRPS30, PPFIA1, BTN3A1, IQSEC1, ZCCHC24, NPTX2, UTP23, TOB1, DENND5A, CHCHD4, SURF4, MLEC, CMIP, ST3GAL5, PLAAT3, SDC1, TIMP2, SBSPON, SRPX, GNAS, CCDC92, AHNAK2, RTKN, ITM2C, DKK3, B3GALT6, MOV10, PDE6D, CMSS1, KCTD14, MTRFR, TMCO1, FZD7, PPA2, KCNMB4, COL17A1, SAMD11, NOLC1, DBNL, ZNF165, TP53I3, GPR137B, MRS2, RRAGA, MDK, NOP16, MPC1, FAM222B, CRAT, NEU1, MEA1, IQCB1, LYAR, MALL, RNF149, TPP1, CYP26B1, SCD5, VMA22, BCCIP, SLC25A42, DDX27, PIK3R2, DUSP22, MEGF8, ZNF280D

Column: pone.0021651.s002.xls-Sheet1-Symbol
Caption: genes. We observed significant changes of 2,235 genes in DLD1 (1,095 upregulated, 1,140 downregulated) (**Table S1**)  Transcripts significantly affected upon EZH2 depletion in DLD1 cells. (XLS)  Click here for additional data file
Genes (1645): ENTPD6, H4C12, CKMT1B, UGP2, NDRG4, MRPL22, ALDH18A1, POGLUT1, SERPINE2, RNMT, MGST3, ZMYM3, RANBP3, VCP, MTFMT, GDI1, PIK3R2, GAR1, ERI3, LACTB, GEM, MRPS18B, SNRNP40, BCL2L15, FNDC3A, CDK5, PDXDC1, P4HB, RDH10, FAM3B, NFAT5, CDK6, ATXN7L2, DONSON, TBL1XR1, FASTKD5, RNF38, TRIM8, HABP4, ALDH9A1, MYC, CCNK, PIP4K2A, UNC45A, UQCC3, NIPA2, KLF9, RAB9A, YJU2, ARHGEF4, TMEM45B, DVL1, BRPF3, VPS33B, SFXN2, RAD51C, DMRT2, PAPSS2, KCNV1, BTN3A1, COX6C, CYB5B, COMMD4, SLC35A4, LNPEP, TRIM39, PTMA, SMNDC1, BOD1, HCFC1R1, RPS24, UTP3, ALG1, PAWR, RABAC1, BTBD7, CTDSPL, CCNB1, CTNNA1, TNFRSF6B, SRRD, TULP4, TMCO1, ASCL2, ZNF165, DPH7, MAN1A2, ZC3HC1, ABHD11, PIM3, C1orf198, EBP, ZNF830, LCLAT1, ZWINT, ANKRA2, ATP5PO, CDC16, DCAF5, HPSE, ZDHHC16, S100P, H2AC20, NOP56, FGD2, PTPN3, DEDD, ABHD14B, WDR73, TMEM69, PSMC4, CIMIP2C, MYPOP, UBN1, KLHL2, CATSPER2, CLCN5, CENPM, KCNMB4, CD24, SBSPON, SEPTIN11, CDPF1, DHDH, POLR1E, DICER1, MMP11, ZNF33B, ACTG1, COQ8A, SLC30A7, CYP4V2, ARSJ, CHERP, NUDT6, HSD3B1, PSKH1, ST6GALNAC4, RUVBL1, RGL1, HSD11B2, TNNC1, KMT5B, POP7, EXOSC4, HERC6, TIMM21, NRP1, SLC35F2, PDCD2, TTL, COA7, STX17, DCAF12, NDUFA1, SLC7A7, TMSB4X, SKP2, GDPD3, EXOC7, GTF3C5, SLC37A3, PSMD4, RPS15, MCF2L, INSIG1, TRIM10, GZMB, TGFBI, RIPK1, PARP8, JPH1, SPAG9, NOP16, RABGGTA, NOP14, NGRN, MAPK14, ACOT4, LRRC20, PTTG1IP, UQCC4, GPSM1, MCUR1, NUDCD2, GOLPH3L, FBXO4, TMEM43, NCOA4, ENDOD1, KRTAP3-1, YWHAH, LIMCH1, CDC42EP3, GTPBP4, POLR2C, PYM1, GDPD5, TOX4, POP4, PKP4, MAFF, CMPK1, GOSR1, NMD3, POLR1H, MRPS6, TSR3, FSCN1, NME1, ZFP36L2, GMPR2, MRPL14, GNG12, ANKIB1, UCK2, IRF8, TBCC, FUT4, PFDN5, SELENON, SLC39A3, FAM171A1, LSM1, MLF2, RELB, LYAR, LARP1B, MICAL1, KLHL28, BTN2A2, PARN, VAMP3, CDC45, PTPN12, TRAPPC6B, AHNAK2, DCTD, DARS2, FBXO10, STAU2, HAS3, SYF2, TXNDC5, KBTBD11, UBE2E2, TSC22D3, DENND1A, TMEM17, SMARCD3, FOXA1, CSTF3, LY6G6D, HIPK2, YDJC, RNF214, EPB41, RHOU, SPATA2, ABCA1, MINDY1, AMD1, ZNF395, BID, NANS, KNSTRN, IP6K1, HEXB, MFGE8, RPL28, BANF1, NUDT7, CLEC11A, PPP1R10, MRPS23, MRPS16, KLF6, NME2, ATP6V0D1, SCAF4, RAD23A, MOV10, DKK3, KREMEN1, ARL2BP, TNS3, PSMB4, PSME2, CPQ, TGFBR2, CACNB3, TTYH3, PDGFRL, RUMY4, BFAR, CD14, MRPL17, GPX2, HOXA9, APPL2, PPIC, SMTN, MFAP3, PSTPIP2, DNAJB6, STX8, H2AC25, RAE1, DHRS4L2, MYLIP, SDHAF1, CD99L2, LUZP1, LAPTM4B, CGN, PRCP, PEX14, ZNF577, FEM1A, RARS2, APCDD1, CHEK2, UBE2H, TXNRD1, PSPH, BUB3, NSFL1C, HSD11B1L, SEC61A2, KIAA1217, GINS4, GLUD1, DENND5B, NDUFAF8, ANAPC1, CCDC51, IL4R, KCNJ8, EEF1AKMT1, ADGRG6, DCBLD2, PLLP, RAB30, CSRP1, TMEM203, SNRPC, HAS2, RBSN, GAD1, PALLD, ZNF544, ALKBH5, NDUFA7, CNPY3, KDELR2, MAX, ELF3, CAPN2, BAG3, STN1, ERBB2, MRPL52, TRAFD1, C19orf73, MED30, SLC39A6, PPP2R3B, C1QTNF6, CEP19, ZNF827, SLC36A1, NUP62, C4BPB, PTPN4, DIPK1A, MBP, MRPL16, FDFT1, CDC50A, QDPR, HAUS7, DPYSL3, CMC1, APTX, SFXN4, ENOSF1, MAGEF1, HEBP1, TFF1, SLC38A7, GTPBP3, SFXN3, CBR1, SAMD11, ANKHD1, PPAN, SFXN5, TFAP2C, RBX1, ALDH3A2, NPLOC4, HAX1, ELOF1, ELL2, GPS2, RNASEH2A, ING5, FAAP24, OXSM, AMHR2, WDR37, BMP2K, AGPAT5, KRT10, EXOSC7, GJB2, MAP3K4, PANX2, CAMKMT, MST1, THYN1, PRKAG2, MEGF6, IQCB1, MRPL40, ZNF296, FLOT1, CASC3, UBE2E3, RBMS1, XTBD1, IL27RA, LMNB1, MORN2, OSTM1, SLC71A2, KDM5D, XRCC2, RPL23A, TIMP4, MARF1, CUL4B, SDC1, ATP6V1C2, IL33, TTC4, LEPROT, SERP1, CBL, FAHD1, ARL16, TPMT, PLAAT3, CTSC, ARF4, ATXN1, CNFN, ALDH1A3, GJA3, SLC38A10, VMA12, LSM4, MON1B, PRMT6, ARSD, DPYSL2, DSE, SPTLC3, ARHGEF39, STIP1, SEPTIN4, DIDO1, NECTIN3, SF3A1, RPS23, AP2M1, MRPS15, MCM7, PRRC1, NT5E, JOSD1, KIF1B, KDM5B, MRPS34, ANXA2, AP5S1, CDCA7, PIR, METTL21A, CKS1B, DYM, KLRC2, EGR1, PTGFRN, PFAS, HIF1A, ZNF280D, UTP23, GATC, SRSF8, TOMM34, C3orf52, SNX8, PHLDB2, CA2, GCLM, CD47, TRIM41, RHOBTB1, SPCS3, H1-10, SH3RF3, DFFA, KICS2, DUSP11, THOP1, PKIB, INO80C, ZC3H11B, NUDT21, EIF4A1, ITGB5, PDCD2L, TOMM22, VPS37B, TPRG1L, SNRK, ZCCHC24, ATP1B3, ARNT2, UBASH3B, DYNC2I2, COXFA4L3, PCYOX1, XPNPEP1, PRPF6, ACTL10, KRT18, LYPLA2, LATS2, UFSP1, PPP1R18, NUAK1, KLC1, SCAND1, ATOX1, NT5C2, CXCL16, GSTK1, SEH1L, CDC42, SPC25, RAB7A, OGG1, CENPL, PPM1K, ZNF32, MROH6, ZNF394, PQBP1, TOM1L2, SULT2B1, STT3A, OPTN, KDELR3, SNN, GOLGA7B, CLK3, RASSF6, CENPW, ZNF511, SMARCB1, PLCXD1, CFL2, RAPGEF1, ACAD11, U2AF2, FKBP5, MYT1, RRP1B, FASTK, ISL1, CADM4, SH3GL2, PLPP2, OLFML3, PIDD1, DCAF6, ADD1, MXD3, PDCL3, LRRC45, UBL7, PREP, RRP9, UST, RANBP1, RFESD, SNRPA, CXCL5, IGF2R, SPRYD7, DNAJC14, EYA3, LYPD6B, ABITRAM, MZT1, DSTYK, RRAS2, CABYR, GRAMD2B, ZNF83, SERPINB5, EMG1, SCARA3, ABCC5, ABCC3, TLCD4, TUBB6, ARPC2, UBALD2, PNPLA2, NUTF2, ZNF212, ZMYND15, SSRP1, ZNF467, EFCAB11, CSRNP1, XXYLT1, RPUSD2, EXOSC6, MAGED1, MTA3, SPIRE1, WIPI1, BET1, GGCX, PSAT1, DYRK2, CCDC3, BNIP2, MTRFR, LBR, OSBPL2, GSTT2B, BRD3, SLC7A8, ITGA2, SEC22C, FAM120B, CDK5RAP1, ZNHIT2, ZDHHC3, REEP1, TTLL5, ABHD4, SECISBP2L, CBX5, MALSU1, RBBP9, CES2, LMO4, APOO, CXADR, GASK1B, MRS2, MRPS30, WLS, MRPL4, SLC25A22, FAM222B, HDAC6, DAD1, LANCL2, HBP1, MAP1LC3B, KCNK1, H3-3B, GPR137B, TASP1, RHOQ, ZSCAN26, ZHX3, TIPIN, CNOT4, GMEB1, MACROH2A2, FAM43A, MEA1, BYSL, NUBP1, AHCYL2, MTRES1, SENP5, ANKRD13A, AFMID, PTGES3, ATG4D, RPS6KB1, WSB2, EGFR, CENATAC, NCAPD2, SNRNP70, DDX51, SRSF7, PARD6A, MPLKIP, RAF1, PLPP6, NTPCR, ATXN2, FUCA1, ESS2, MKNK2, NDUFAF4, EXTL3, PDGFC, PRR5, FOXO1, RRAGA, SDCBP2, ST3GAL5, AP1S2, TMEM9B, GGA2, ZMIZ2, RBFA, LAMC2, RRP7A, DENND5A, USE1, TIMM23, ARHGAP31, TEX2, IDS, CCSER2, MMP25, PTGR1, ESYT2, INF2, STAT3, KLHL42, PAAF1, ZCCHC17, PFDN6, GABARAPL1, MROH8, ADAT3, PTS, CDK2AP1, PAFAH1B1, MEF2C, BEX1, PLOD2, HMG20B, TCP1, FASTKD2, RAB5B, VANGL1, TOB1, SH3BP4, PALD1, FNIP1, CDS2, ITM2C, NARS2, AURKB, DACT1, ESYT1, AHNAK, IER5, MALL, SEPHS1, GEMIN8, SFXN1, SIDT2, SMIM7, EPS8L3, SUMF1, SHLD1, FZD7, RPL13, STOX2, CCDC92, AKR1B10, RNF149, JAZF1, CAMK2N1, AP3S1, PPP6R3, CHCHD3, DYNC1LI2, TFDP1, DUSP6, COA6, NDP, LCMT1, YRDC, CSNK2A2, ARHGAP28, POLG2, COP1, ASAP2, NDUFAB1, STRADB, SURF4, PRMT1, CDK8, SENP7, ENTR1, MAEA, ARID1A, GNAS, EDAR, LAMP2, ITGA6, RFC3, ATPAF1, SLPI, TRIM47, RPS6KA2, RBM3, PUSL1, UBE2D4, PYGB, TRAIP, SUPT4H1, SLC16A4, TBP, UQCR10, GLG1, WNT5B, DNM1L, MSRB2, IMPDH2, ARHGAP1, HGD, TMBIM6, TSPAN13, TACC3, QPCT, VAMP4, AGBL5, WDR45, C1orf35, RABEPK, SEMA3B, ISOC1, SGSM3, AMZ2, PSMA1, LAMC1, CEACAM6, CMIP, CLASP1, C11orf68, FHL2, ZNF320, CABLES2, SLC4A3, NT5M, TNIP2, PSRC1, MIIP, LRRC61, ZNF14, USP38, SPC24, SLC18B1, TRIB2, GNE, MCM2, FOXJ3, EPHB2, EZH2, TMBIM4, APEX1, BLOC1S4, PINX1, CANT1, C10orf95, AKR1C2, ATF4, RBM42, SLC25A11, TFG, AHCYL1, PLXNB1, SMIM11, CEMIP, HNMT, MND1, RHOD, RCN1, PCSK7, BEX3, GCLC, ADAP2, HACD3, TAPBP, SKA3, UBE2J1, PLAU, LY6G6C, RPS26, SERPINB8, THOC6, TCTN1, ZPR1, FBXW11, ZFAND2A, RAB23, LGALS8, ITGA3, ABR, DEF8, MED14, MOB3C, TACC1, KCNH2, OSBP, MTHFD2, TRIM15, POLR3K, POLR2L, INAVA, HNF1B, PCNX4, MTHFD1L, ZNF189, PTGR3, NDUFS5, RPS7, PRR3, SLC9B2, NDUFA6, ELP6, GSTT2, ARHGAP23, IL18, TXNDC11, KHK, KRT20, TGM3, PPM1A, C11orf71, CYP26B1, ZNRF3, MLH1, SEC22A, FOXD2, NPC2, RNF126, KRT34, TRANK1, PI4KA, ST7, TP53RK, GLIPR2, PAM, MFSD6, IL1R2, DHX33, RHBDF2, SLC41A1, SEMA3E, MBNL2, FBXL2, AFG2B, PAGR1, RPIA, ISM1, LPIN1, SLC25A15, SRXN1, ABLIM1, DUSP3, TRIAP1, COPB2, PARK7, ECI2, CREG1, ZNF682, PUS1, LMAN2L, SRP68, CAPRIN2, KCTD14, ITM2B, KLHL24, ATP9A, MYO3B, CERS2, ATF2, KRCC1, TGFA, CCNY, EIF4EBP2, CD320, MAPK1, KANSL3, CHRNB1, RNF213, RNF145, KLK6, MYH10, NELFA, TENT5A, ALKBH2, DCTN3, MCL1, AKIRIN1, SYT15, SLC15A4, TPD52L1, TLCD3A, MARS2, CRISPLD2, APLP2, NUDT2, MRPS21, CLDND2, RPAP1, MLKL, LEAP2, HTR6, C17orf58, PGM1, MPC1, SERGEF, TRIM5, DLX3, PIGS, ZNF266, ATP6V1E1, POP5, C1orf174, NUP37, TMEM50B, TMEM52, ENTPD8, MANEAL, WDFY1, DHRS7B, NFATC2IP, CAP2, GPER1, NUAK2, ERAP2, EXOSC5, GSDMA, RAB8B, TMEM161A, TAMM41, RRS1, CLSTN1, TAF5, CDH1, TAGLN2, DCPS, DGLUCY, PIAS1, DNAJC22, CDC42EP5, ATP6V0E1, DLG5, HJURP, MAPK6, SLC26A11, EIF2AK3, TDO2, DHX58, MTG1, LRRC26, ORMDL3, MCOLN3, COPA, BCCIP, PLEKHH1, RUSC1, LAMP3, CRKL, CCDC88B, CCNDBP1, PDSS1, SRF, CMSS1, UBE2I, FBXO8, GGCT, ODC1, ZCCHC14, COA4, CKMT1A, SLC29A1, CRYBA2, AKAP1, RGS22, PPP2R1B, TOE1, MCRS1, RSPH3, MKNK1, SKAP1, SEPTIN9, ZNF593, ARMCX6, EID2B, GPR3, HOXA5, MAPKAPK5, PPA2, DNAJC27, UBE2T, EXOSC8, SRSF10, ADCY9, WFS1, RXRA, ZNF219, B4GALT5, RNF144A, WWP2, FEZ2, ZFYVE21, HILPDA, AMDHD1, BRWD1, ERMARD, GRPEL1, SEC24D, MAP3K3, CCBE1, KAT2A, RPRD2, PPL, SLC25A42, ORC1, NDUFAF5, ZNF669, CFAP74, VKORC1L1, CEMIP2, CYSTM1, SGPL1, PIGO, CTNNAL1, PGM5, SEC11A, SLC25A12, SLC27A5, EXO5, TMX4, FRMD6, JHY, SNRNP27, METTL23, LAGE3, PDE6D, NOLC1, NPTN, MEGF8, MB, RRP1, NCSTN, GOLT1A, C1orf115, OIP5, RIOK3, FOXM1, PARVA, LTAP1, FRAS1, CCDC102A, MAPRE2, CBX8, CYB561A3, DDX46, SEMA3F, CPA4, TCEAL3, TRAK1, TP53I3, AKTIP, QPRT, MID1, CLNS1A, ATP5F1D, RBM5, FAAP20, ALAD, IMPDH1, DNAJB12, CLCN6, FBXL6, MYD88, RMDN3, DNMT1, ZNF25, SPRED1, CYTH3, HYLS1, ATP6V1A, VMA22, EMC6, HLA-B, TM9SF4, CORO1C, DAG1, TLE3, SPAG5, FOS, ILK, SERF2, AKR1A1, HSPA5, MATR3, TBC1D32, ARID3A, LIAS, BCL11A, KLHL5, IDH2, SRPRB, TLE4, AGO1, NTHL1, RPL29, AIDA, SET, CST7, MTOR, MRPL57, ANKRD37, HSPBP1, SIAH1, G3BP2, WBP11, NOXA1, SYCE2, IL6R, REG4, H3C7, SLC35D2, AKIRIN2, ARHGAP17, AKR1C4, ST14, ZFP90, IKBKE, MRPL58, NEDD8, MAFG, PTGR2, LRRC37B, ASAP1, MDK, ERCC1, BRI3BP, C2CD2, EFCAB14, PLEKHB2, FAT1, GRIPAP1, ZMAT3, RPS29, EXOSC3, DXO, GDF15, GDAP2, FNDC3B, CDK2, IFNGR2, SCRN1, CCDC85B, PHYH, PUS10, P2RX4, TTC19, APP, FAM216A, RTKN, SLC23A2, CUX1, PCSK5, TUG1, UBE2C, SMPD1, PLCB4, CKLF, USP8, EIF1B, ATAD3B, TSC2, ELOVL6, PGM2, ZBTB46, AATF, HEMK2, STAT2, NONO, ECM1, KLF12, DHODH, RNFT1, VPS33A, ALKBH1, TTPAL, HCCS, MED27, DSG2, CTU2, ABAT, EIF2S3, SGSM2, ATP6V1E2, CTNS, BNIP3L, ADIPOR2, HECTD4, POLD1, EMC3, ANXA5, MRPL20, TMEM131, DYNLRB1, CADPS, CALML4, WDR33, SAP30, LARP1, CDKN2D, PTPRK, CRAT, IL13RA1, SCARB2, CALM1, HSCB, ADARB1, SIK3, SLC1A3, CDK13, ZNF414, GEMIN6, RBM47, ACO1, ADAM15, RNF135, TRIM44, KANK2, PCMT1, SKIC8, PIGM, STT3B, ACADVL, KCNJ5, SLC35B1, TYW2, ZNF695, ABHD5, KCNK6, SMIM3, SH3PXD2A, ZNF362, CENPH, ANTXR2, KCNH6, TNFRSF12A, CHCHD4, PPIA, TMTC2, ABRAXAS1, SLC7A6, SIVA1, B3GALT6, FBXW5, CCDC124, DSCC1, TIMM10, DDX27, PLD6, CCND1, FAM89B, HEATR3, KLF13, ARL6IP6, LSM12, TOP1MT, MAP2K1, WNK1, ADRM1, AGR2, MRPL21, SYBU, SGF29, SNAPC3, MOB4, SHC1, PHF11, SEL1L3, DAXX, TRIM31, DRC4, CLN3, SUGCT, SF3A2, ALYREF, TPP1, BNIPL, PPFIA1, NDEL1, RFC5, BTF3L4, TSKU, RNF186, PTTG1, STIM1, RHOV, JUN, MCFD2, RPL36A, COQ9, DNAJB2, TIMP2, RPS6KB2, VCF1, YOD1, DPH5, TSPAN3, PDE9A, PLEKHM1, DYNLL2, CPVL, GARRE1, FMNL2, RRAS, SLC46A3, CRLS1, CPNE3, PIGP, CPXM1, WDR74, GORASP2, JARID2, ZBTB34, ATP5MG, THAP7, TRIM29, NR2E3, DUSP28, HAUS8, KRT38, VAPA, NHS, UQCC1, AKR1B1, CREB1, DHX30, VEZF1, AK2, S100PBP, FYCO1, NRBP2, PTBP3, DIABLO, MAP2K4, BBS1, ZER1, NHLRC3, TDP1, DPP3, TIMM44, MRPL2, SLC2A3, AQP6, MASTL, F2R, CYP4F3, POLR3C, ZNF275, TLDC2, XPNPEP3, DMAC1, FBXO21, YPEL5, TSTD1, DDX28, SCNM1, KLK7, TUBB2B, AIMP2, MIS18A, PEDS1-UBE2V1, LAMTOR5, MCRIP2, CD276, UQCC2, SRPRA, DGUOK, SGSH, OVOL2, ARPC1B, SMG8, MRPL48, SMARCD1, MIPEP, RNF10, ST7L, ABL1, OSGIN1, TMEM185B, CHSY3, CITED2, DNPEP, RAB20, ALOXE3, TMPRSS2, SIRT5, POLQ, PPP3CB, RHBDF1, FAM8A1, HNRNPM, MLEC, RAC1, CRB3, PSMF1, LDLRAD3, CYP4A11, LGALS1, PEX11B, DUSP22, ZNF35, CREB3L2, ELP5, DUS2, RNF113A, POLR2I, CHD9, SLC2A10, ZSWIM4, GLE1, VCL, DCAF7, DUSP5, IGF2BP3, ACYP1, MED4, NFYC, PRKAR2A, RAVER2, ALDH1B1, WWOX, RPA3, IQSEC1, MRPL44, HMBS, SLC25A4, PARP9, TEAD2, FBXO45, TNFAIP1, RNASEH1, MRPS17, BDNF, CPEB3, ALDH3A1, FAM174A, DPM3, ZNF518B, CX3CL1, TMEM171, SRPX, KDM3B, NOP2, CSAG1, COL17A1, MRPL9, CHAF1B, CDKN1C, DYNLT2B, IGF2BP2, NEU1, DNAJC8, NPTX2, TRMT5, WDR5, RCAN1, PGK1, S100A4, CYP4F11, LCN15, VPS45, PEX10, BOLA2, PRDM1, TESMIN, RNF207, DIS3L, FSTL3, SAC3D1, DPH2, RPP25L, CHRNA5, ZNF286A, STEEP1, HMGN2, SAMD5, VDAC3, RAB3GAP1, SLC19A1, CEACAM1, KCTD6, PARM1, HSPA12A, MRPL36, CRIM1, KIT, C6orf141, SPINK1, CEBPD, ARPC1A, HERPUD1, CDCA3, CDK2AP2, SYPL1, EIF4E3, SNUPN, SVBP, GPATCH3, ZYG11B, PSMG1, NUP43, ISY1, LRBA, DBNL, ANXA9, NCAPH2, MRPL34, SAAL1, PRMT5, C1orf116, SCD5
